Gene lists read by software from the paper's tables and supplementary files (Rummagene). Names were converted to human gene symbols, whatever the organism studied; row order is not kept.

Genes (335): ABCC9 ABTB3 ACBD4 ACTG2 ADAMTS1 ADAMTSL4 ADAP1 AFP AGAP2 AGPAT4 ALPP ANK1 ANKRD2 ANPEP ANXA9 APLP1 APOL1 APOL6 ARHGAP25 ARMCX1 ATF3 ATP1A3 ATP2C2 ATP6V0E2 ATP6V1B1 B3GALT5 B4GALNT2 BIN1 BMF BMP2 BTN3A1 C3 CALB1 CAMK4 CATSPER1 CBX5 CCDC198 CCN3 CCN5 CCND1 CD163L1 CD226 CDH5 CFAP58 CFB CFH CHD5 CHFR CHSY3 CLDN1 CLDN11 CLDN4 CLDN9 CLIC5 CNTN1 CNTN5 COL5A3 COL8A2 CORO2A CRAT CREB5 CRIP2 CSPG4 CSPG5 CST6 CXCL1 CYP2E1 DACT2 DHX58 DIAPH2 DIP2C DKK1 DLG2 DOCK8 DPP6 DRGX DUOX1 DUSP19 DUSP4 DYSF EFHD1 EGLN3 EGR1 EMP3 ENPP1 EPN3 EVI2A FAAH2 FAT3 FBN2 FBXO27 FGD3 FHOD3 FLG FLRT2 FMN1 FN1 FRMPD4 FSIP2 FZD8 GAS6 GHDC GLYATL3 GOLT1A GPNMB GPX2 GRHL1 H1-5 HAS2 HCAR2 HDAC9 HEPHL1 HYDIN IFI27 IFIT2 IFITM1 IL15RA IL1RN IL31RA IL33R ILDR2 INHBA IRF1 IRX2 ISYNA1 ITGB6 JCAD JUN KBTBD8 KCNG1 KCNK10 KCNN4 KCNQ3 KHK KIF15 KIF26B KIF7 KISS1 KRT1 KRT81 KRT86 KRTAP2-3 LAPTM5 LRRC23 LYLDT1 MAOA MAP2 MAP3K7CL MAPK13 MBNL3 MCAM MCTP1 ME3 MFAP2 MGAM MGAT4A MME MMP9 MNX1 MUC19 MYD88 MYEF2 MYH16 MYO5C MYO7B NACAD NCKAP5 NEFL NEFM NET1 NEXN NLGN4X NLRP10 NLRP2 NMNAT2 NOTCH3 NPM2 NPR3 NRK NRXN3 NSMAF NUDT11 OAS3 OLR1 P2RY2 P2RY6 PADI1 PAG1 PAPPA PARD6A PCDHGA10 PCDHGB5 PCDHGB7 PCDHGC5 PCSK5 PDE2A PDZK1 PHETA2 PKN1 PKP1 PLA2G4A PLAC8 PLAG1 PNPLA3 POF1B PRDX2 PRUNE2 PSG4 PSMB9 PTCHD1 PTGER4 PTGS1 PTGS2 PTPRM PTPRR RAB25 RABL2B RAET1E RAG1 RASGEF1B RDH10 RELN RIGI RYR2 S1PR3 SAA1 SAMD4A SAMHD1 SCG2 SCGB1A1 SCNN1A SDR16C5 SEMA3D SERPINB1 SERPINB2 SERPINB9 SESN3 SIGIRR SLAMF7 SLC13A3 SLC16A9 SLC28A3 SLC37A1 SLCO4A1 SLCO5A1 SLFN11 SNAPC1 SNCG SORT1 SOWAHA SPATA18 STAC STARD4 STRA6 STXBP6 SUSD2 SVEP1 SYT1 SYT16 SYT8 TCF4 TCHHL1 TGM1 TGM2 TIMP2 TM7SF3 TMC5 TMEM184A TMEM52B TMEM71 TMPRSS11D TMTC1 TNFRSF10D TNFSF10 TNFSF15 TNNI2 TNNI3 TP53I11 TREML2 TRIB2 TRIM22 TRPV6 TSHZ2 TWIST1 UAP1L1 UNC80 USP18 VGLL1 WFDC2 ZFP14 ZFP82 ZNF117 ZNF14 ZNF155 ZNF222 ZNF229 ZNF234 ZNF253 ZNF28 ZNF30 ZNF345 ZNF350 ZNF383 ZNF420 ZNF430 ZNF431 ZNF440 ZNF461 ZNF480 ZNF501 ZNF519 ZNF529 ZNF563 ZNF568 ZNF572 ZNF577 ZNF578 ZNF600 ZNF613 ZNF649 ZNF662 ZNF701 ZNF714 ZNF717 ZNF750 ZNF763 ZNF780B ZNF790 ZNF793 ZNF816 ZNF829 ZNF850 ZNF875 ZNF91 ZP4
Column: elife-102681-supp2.xlsx-Sheet1-Unnamed_1

Genes (111): ADAM17 ADAM8 AKAP12 AKT2 ALDH1A3 AMMECR1 ANGPTL4 ANKH ANO1 ATG10 AVL9 BIRC3 BMP2 BPGM BTBD3 BTC CA2 CAB39L CBL CBR4 CBX8 CCND2 CDADC1 CFH CROT DCBLD2 DNMBP DOCK2 DUSP6 EMP1 EPHB2 ETS1 ETV4 ETV5 EVI5 F2RL1 FBXO4 FUCA1 GALNT3 GLRX GNG11 GPNMB GPRC5B HBEGF HDAC9 HKDC1 HOXD11 ID2 IGFBP3 IL1B IL36R IL7R INHBA ITGA2 ITGB2 ITGBL1 JUP KCNN4 KLF4 LCP1 LIF MALL MAP3K1 MAP7 MMD MMP10 MPZL2 MTMR10 NIN NRP1 PDCD1LG2 PLAT PLAU PLAUR PLEK2 PPP1R15A PRDM1 PRKG2 PSMB8 PTBP2 PTCD2 PTGS2 PTPRR RABGAP1L RBM4 RELN SATB1 SCN1B SDCCAG8 SEMA3B SLPI SNAP25 SOX9 SPRY2 ST6GAL1 STRN TMEM158 TNFAIP3 TOR1AIP2 TPH1 TRIB1 TRIB2 TSPAN1 TSPAN13 TSPAN7 USP12 WDR33 WNT7A YRDC ZNF277 ZNF639
Column: elife-102681-supp3.xlsx-KRAS_SIGNALING_UP-Unnamed_1

Genes (130): ACTA2 ADAM12 AREG BASP1 BDNF BMP1 CALD1 CALU CAP2 CAPG CD44 CD59 CDH2 COL12A1 COL16A1 COL1A1 COL4A1 COL4A2 COL5A1 COL5A2 COL5A3 COL7A1 COPA CTHRC1 CXCL1 DAB2 DKK1 DST ECM1 EFEMP2 EMP3 ENO2 FAP FAS FBLN1 FBN2 FERMT2 FLNA FN1 FSTL1 FSTL3 FUCA1 FZD8 GADD45A GADD45B GAS1 GEM GJA1 GLIPR1 GPC1 HTRA1 ID2 IGFBP3 IGFBP4 IL15 IL6 INHBA ITGA2 ITGA5 ITGAV ITGB1 ITGB5 JUN LAMA2 LAMA3 LAMC1 LAMC2 LGALS1 LOX LOXL1 LOXL2 LRP1 MATN2 MCM7 MEST MFAP5 MMP1 MMP14 MMP2 MMP3 MSX1 MXRA5 MYL9 MYLK NNMT NOTCH2 NT5E OXTR PCOLCE PFN2 PLAUR PLOD1 PLOD2 PLOD3 PMEPA1 PMP22 PPIB PTHLH PVR QSOX1 RGS4 RHOB SAT1 SDC1 SDC4 SERPINE1 SERPINE2 SERPINH1 SGCB SLC6A8 SLIT2 SNAI2 SPOCK1 TAGLN TFPI2 TGFBI TGFBR3 TGM2 THBS1 TIMP1 TIMP3 TNC TNFAIP3 TNFRSF12A TPM1 TPM2 TPM4 VEGFA VEGFC VIM
Column: elife-102681-supp3.xlsx-EPITHELIAL_MESENCHYMAL_TRANSITI-Unnamed_1

Genes (139): ADAR APOL6 ARID5B ARL4A AUTS2 B2M BPGM BST2 BTG1 C1R CASP1 CASP3 CASP4 CASP7 CASP8 CD274 CD40 CDKN1A CFH DDX60 EIF2AK2 EIF4E3 EPSTI1 FAS GBP6 GCH1 HERC6 HIF1A HLA-A HLA-B ICAM1 IDO1 IFI27 IFI30 IFI35 IFIH1 IFIT1 IFIT2 IFIT3 IFITM2 IFITM3 IFNAR2 IL15 IL15RA IL18BP IL4R IL6 IRF1 IRF2 IRF5 IRF7 IRF9 ISG15 ISG20 ISOC1 JAK2 LAP3 LATS2 LGALS3BP LY6E LYSMD2 MT2A MTHFD2 MVP MX1 NAMPT NCOA3 NFKB1 NFKBIA NLRC5 NMI NOD1 NUP93 OAS2 OAS3 OGFR PARP12 PARP14 PELI1 PFKP PIM1 PLA2G4A PLSCR1 PML PNP PNPT1 PSMA2 PSMA3 PSMB10 PSMB2 PSMB8 PSMB9 PSME1 PSME2 PTGS2 PTPN1 PTPN2 PTPN6 RAPGEF6 RBCK1 RIGI RIPK1 RIPK2 RNF31 SAMD9L SAMHD1 SECTM1 SLAMF7 SLC25A28 SOCS3 SOD2 SP110 SPPL2A SRI SSPN ST3GAL5 STAT1 STAT2 STAT3 STAT4 TAP1 TAPBP TDRD7 TNFAIP2 TNFAIP3 TNFSF10 TOR1B TRAFD1 TRIM14 TRIM21 TRIM25 TRIM26 TXNIP UBE2L6 UPP1 USP18 VAMP8 WARS1 ZNFX1
Column: elife-102681-supp3.xlsx-INTERFERON_GAMMA_RESPONSE-Unnamed_1

Genes (71): ADAR B2M BST2 CASP1 CASP8 CD47 CNP CSF1 DDX60 EIF2AK2 ELF1 EPSTI1 GBP2 HERC6 HLA-C IFI27 IFI30 IFI35 IFIH1 IFIT2 IFIT3 IFITM1 IFITM2 IFITM3 IL15 IL4R IRF1 IRF2 IRF7 IRF9 ISG15 ISG20 LAP3 LGALS3BP LY6E MOV10 MX1 NCOA7 NMI NUB1 OGFR PARP12 PARP14 PARP9 PLSCR1 PNPT1 PROCR PSMA3 PSMB8 PSMB9 PSME1 PSME2 RIPK2 RNF31 SAMD9 SAMD9L SLC25A28 SP110 STAT2 TAP1 TDRD7 TRAFD1 TRIM14 TRIM21 TRIM25 TRIM26 TRIM5 TXNIP UBE2L6 USP18 WARS1
Column: elife-102681-supp3.xlsx-INTERFERON_ALPHA_RESPONSE-Unnamed_1

Genes (481): ABCD3 ABCE1 ABCF1 ACACA ACACB ACAD9 ACAT1 ACE ACLY ACOT7 ACOT9 ACSL3 ACSL4 ACSS2 ACTB ACTG1 ACTN1 ACTN2 ACTN4 ADA ADAR ADCY9 AGPS AHCY AHSA1 AIMP2 ALDH18A1 ALDH5A1 ALDOA ALDOC ALG13 ALMS1 ANO7 ANXA1 ANXA2 ANXA3 AP1G1 AP2A1 AP2B1 AP5Z1 APC2 APEX1 AQR ARCN1 ARF3 ARL8A ARPC4 ARSF ASNS ASXL2 ATAD5 ATG2A ATL3 B3GALT4 BLVRB BNIP5 BSN C1S C6orf58 CALCB CALR CAND1 CAPZB CBR1 CBX6 CCAR2 CCDC9 CCT6A CD93 CDC37 CDC42 CDC42BPB CDK2 CDO1 CELF1 CENPE CFTR CHAF1A CLIC1 CMC1 CNDP2 CNGA2 CNTN6 COPA COPB1 COPB2 COPG1 COPG2 COQ6 COTL1 CPNE1 CPNE3 CSDE1 CSE1L CTBP2 CUL3 CYRIA DAD1 DCD DCP1A DCUN1D5 DDOST DDX17 DDX21 DDX27 DDX3X DDX46 DDX5 DDX50 DHCR7 DHX15 DHX30 DHX9 DKC1 DNAH9 DNM1L DPCD DPP9 DSC1 DSG1 DTNB ECPAS EEA1 EEF1A1 EEF1G EEF2 EFHD2 EGFR EIF3A EIF3B EIF3D EIF3E EIF3F EIF3L ELAVL1 ELOC ENAH ENC1 ERH ESRP1 ETFA ETHE1 EVC FABP5 FAS FAT2 FAT4 FCRL6 FLII FLNA FLNB FOXD2 FOXK1 FSCN1 FUBP3 FXR1 G6PD GALE GANAB GAS1 GCN1 GDF11 GET4 GFPT1 GNA12 GNA13 GNAI1 GNAI2 GNAT3 GNL1 GNL3 GSTP1 GTF2I H1-0 H3Y2 HACD3 HADHA HADHB HDAC1 HERC2 HK1 HM13 HMCES HNRNPC HNRNPD HNRNPF HNRNPK HNRNPL HNRNPM HNRNPR HNRNPU HSD17B10 HSPA9 HSPB1 HUNK HUWE1 IDH3B IFI16 IFRD1 IGF1R IL16 ILF2 ILF3 IPO5 IPO7 IPO9 IRS1 IRX4 ITCH ITGAL KIF11 KIF5B KIFC1 KLC4 KPLCE KPNB1 KPRP KRT7 KRT82 KRT83 KRT85 KRT86 LDHA LDHB LIMA1 LIMS1 LLPH LMAN2 LMOD2 LPA LTBP2 LUC7L MAL2 MAP4K4 MAPK1 MARK1 MARK2 MASTL MATR3 MBOAT7 MCCC1 MCCC2 MFN1 MGST1 MIF MMP25 MMRN2 MMS19 MORN1 MOV10 MPRIP MSH6 MT-CO2 MTA1 MTA2 MTCL1 MUC19 MVP MYH11 MYH9 MYO19 MYO1B MYO1C MYO1D MYOF NAA15 NACC2 NAMPT NAT10 NAV2 NCEH1 NDRG1 NFS1 NKAP NKTR NOC2L NOD1 NOLC1 NONO NOP56 NOP58 NPAS3 NPLOC4 NPM1 NRIP2 NSMF NSUN2 NTRK3 NUMA1 NUP93 NUP98 NUTF2 OAT OLA1 OMG OR5K4 OTUB1 OTUD4 OTUD5 PA2G4 PABPC1 PALLD PALM3 PARP1 PARPBP PAX7 PCBP1 PCBP2 PCBP3 PCCA PCCB PCNA PDIA3 PDIA6 PDZD2 PDZD4 PGAM5 PGBD1 PGBD2 PGK1 PGM1 PHB1 PHB2 PHF3 PHGDH PIGK PKP2 PKP3 PLEC PLOD3 PML PNKD POMC PPIA PPIB PPIG PPP1CA PPP1CB PPP4R1 PPP6R3 PRDX1 PRDX4 PRDX5 PRDX6 PRKDC PRPS1 PRPS1L1 PSMA8 PSMD2 PSMD5 PSMD6 PTAFR PTBP1 PTBP2 PTCD3 PTK6 PTPRD PYGB PYGL PYHIN1 RAB1B RAB21 RAB38 RAB5C RAB7A RAC1 RACK1 RALY RAN RAP1B RASA2 RBBP6 RBM15 RBM25 RBM28 RBM39 RBMX RBP2 RCC1 RDH11 RGL1 RGS11 RHOC RHOT2 RNPS1 RP9 RPL14 RPN1 RPN2 RRP12 RRP8 RTKN RUFY3 RYR1 SAMD9 SAR1A SCFD1 SDHA SDK2 SEC63 SEMG2 SERPINB2 SESN3 SF3B1 SFPQ SLK SMC1A SND1 SNED1 SON SRPRA SRRM1 SRRM2 SRRT SRSF2 SRSF3 SRSF4 SRSF6 SRSF7 SRSF8 SSBP1 SSRP1 STAT1 STK40 STPG1 STRN4 STT3A SUGP2 SURF4 SYK SYMPK TAF2 TAP2 TAPBP TBCD TECR TEKT2 TES TGM1 TGM3 THOC2 TIPRL TJP2 TNIP2 TNPO3 TOMM40 TOP1 TOP2A TOP2B TRA2A TRA2B TRAP1 TRIM21 TTC24 TUFM TYRP1 U2AF2 UBA1 UBE2I UBR4 UGDH UPK3B UPP1 UQCRC1 UQCRC2 UTP18 VCL VDAC1 VDAC2 VDAC3 VNN1 VPS45 VPS54 WDR1 WDR82 WT1 XPO1 XPOT XRCC5 XRCC6 XRN1
Column: elife-102681-supp4.xlsx-Sheet1-Unnamed_1

Paper: PMC12396819
